Source: Rummagene, which extracts columns of genes from supplementary tables. Genes are given as human symbols even where the study used another organism, and not in the table's order.

Genes (1373): SSBP1, TUBA1A, RANBP1, CALU, TTN, TRIM56, ERLIN1, CALM1, SQOR, RBM10, DDX46, SUB1, LOXL2, RPL18A, CCT4, BCAS2, FMNL3, RBM12B, FARSA, HSP90B1, NIP7, TOLLIP, POM121C, TRMT10C, CCT8, ARPC3, AP3D1, TUBA1C, MAGOH, CALR, PRDX1, SSR4, CCNK, SMARCA1, RACK1, RNF123, MRPS11, PRRC2A, EIF4G2, RRP12, MTERF2, NBPF10, EXOSC10, ARL8B, TUBB8B, CLTC, PFN2, VPS13D, BUD31, PCM1, MPRIP, ADGRV1, RBM28, HERC2, PPIB, MED10, ACACA, THBS1, NOC4L, CEP170, MYL6, LUC7L, EIF2AK2, NUCLEOLIN, FERMT3, CRNKL1, DEK, SAR1A, ABCF2, TAP2, SAP30BP, SFXN3, TFIP11, PCCB, ACTR1A, TOP2A, CTNND1, CAPN2, GNL2, BMP6, RHOC, RPL11, CCDC136, RYR1, PSMC6, NDUFS3, TUBA1B, DDX23, FNDC3B, SPTAN1, RPL12, MYH11, NISCH, MSN, PSMC1, OGA, TUBB4B, LDHB, U2SURP, HNRNPA0, HSPD1, TRA2A, KRT18, RPS24, DDX6, SNX33, ANXA1, LMF2, TRIM28, SCAND1, AIFM1, RPL22, KRT3, SLC25A24, NOP56, TJP2, SART1, TBC1D9B, CROCC, DNAJC13, SRPRA, EFHD2, SF3A3, NCAPD3, IRS2, SOX6, MED31, MRPL16, SRSF7, EIF2S1, HSPA8, DIS3L, ANKZF1, GNAS, NONO, MIB1, AURKB, TLN1, RCN1, ARF5, DDX1, PPP1R12A, ITGA1, SGPL1, CCT2, RPL35A, SNRPF, MATR3, COPB2, SLC25A13, LARP7, COX6C, MCCC1, CAPRIN1, PNN, MCM3, MYO1B, SHCBP1, ALG1, DARS1, RAD23B, SNRPA, SEC22B, MYO1D, MPHOSPH10, GPX1, PRPF40A, LUC7L2, PGM3, SRPRB, AIMP1, MYL10, MSH2, FBXO3, FKBP8, ABLIM3, TAPBP, SNRPD1, RPS19, H3Y1, H2BC17, ALDH18A1, NCBP1, NMNAT1, ATP5F1C, OXA1L, KHDRBS3, SRPK2, RPL13, MYH9, DDX47, MRPS22, UBA52, GNAI2, NAT10, OAS3, SSB, ALKBH1, IGF2BP2, HNRNPH3, NOP14, LPCAT2, LDHA, ACTR3, NOC3L, ARGLU1, MICAL2, H3C15, HNRNPK, SF3B6, RPS3A, MYH15, SRSF6, AFDN, CYB5R3, YWHAQ, CEP97, MYL9, FAM184A, DNAH6, SEC11A, LASP1, OBSCN, PFN1, RPLP1, UBR5, MRPL48, CMAS, BIRC6, PURB, RIC8A, BAZ1A, MYH3, ACTB, NHP2, S100A10, FARSB, ABCA13, NME1-NME2, CORO2B, SMC1A, S100A11, P4HB, AK4, LARP1, EEF2, TUBB3, MROH8, ERH, DES, RTRAF, PRDX2, KRT9, RCL1, POTEE, MYO18A, ZC3H13, CAD, HNRNPF, YWHAH, RRP1, SLC25A5, KLRC4-KLRK1, HTATSF1, SEC13, DNAJA3, ILK, ACTC1, RTCA, HIC2, DDX19B, POTEJ, PRKDC, MET, MRPS27, ATOSA, ZZEF1, TOMM40, TCF25, DDX24, PSMC3, KRT1, CHAT, TOMM22, DHX29, STRAP, ACOT9, RPL8, MYO15B, RUVBL1, TPM4, TBC1D4, COPE, MYO1A, KRT5, STAT1, DDX5, GLS, POTEI, MTG1, MVP, AGK, NCAPG, EIF2S3, HSPE1, CLIC1, SF3B4, LAMB3, PDIA3, CAPN1, FLNB, PCMT1, ITPR1, AGPS, NDUFC2-KCTD14, KRT19, ARPC4-TTLL3, CPNE1, RAB4B, TK1, AKAP17A, NSRP1, PFKP, FZD6, MED14, PSMC2, TXN, RPS3, CNBP, ITPR3, SYNE1, H1-10, LRRC47, PRPS1, IPO4, CUL5, ENO1, ADAMTS3, DDX27, SMN2, DHX35, RPS12, ESYT2, SRP14, KRT17, SRP9, PPIA, AHNAK, RPL35, ILF2, PGAM5, MRPL22, GSTP1, SNU13, SMG1, PPIG, AFG2A, EFTUD2, CELF3, NIBAN1, RRS1, CAVIN3, GPX4, SLC25A1, SYNCRIP, GAR1, RFC2, GAPDH, GANAB, HSD17B11, LMNA, SHROOM3, RBM5, MFAP1, NHSL3, BRIX1, ILF3, NDUFS7, AKAP8L, PRSS1, SVIL, RPL27A, MICAL3, RALGAPA2, RFC4, HNRNPUL1, SF1, KRT13, RPL14, ACSL3, DSCAM, CPSF7, ZNF566, PURA, ATP5F1A, CPSF3, RPL32, POLR1E, SNRPD3, PAK1IP1, SSR3, ABCD3, HDGFL2, DHX9, FRYL, ZNF638, DNAJA1, COG5, YBX3, RPL26, HADHB, PRSS2, RPS6, SRRM1, PURG, ALYREF, TSLIG3B, FMR1, MYBBP1A, LACTB, FHOD1, PRPF6, RPL19, RBM8A, TAF15, KIF19, SPATS2, SRSF4, ABCB7, CBR1, DLG5, NUSAP1, ZNF318, ARF3, TMA16, DST, RPL38, SAFB, C1QBP, RPL10A, PCCA, ZC3H4, PCBP2, BMS1, CDK2, NOC2L, AHCTF1, TJP1, LPXN, SUCLG1, SEPTIN11, MAGT1, LTV1, PRDX5, GFPT1, B3GALT6, CENPB, AP2A1, EPPK1, HSP90AB1, IPO9, CFL1, KRT6B, CNTRL, SLC34A1, REXO4, WWC2, UQCRC2, PRDX4, ASCC3, ACIN1, SNRPE, RAC2, CSTF2, MACROH2A1, PPP1CB, TFPI2, PDS5A, UTP18, POLDIP3, EWSR1, THAP5, KIF5B, IMMT, ATP6V1C2, PKM, NEXN, XRN2, KRI1, RPL9, DYNLRB1, HFE, TTBK2, CHCHD3, ACTG1, HNRNPA3, NSF, HJURP, SRSF3, SLC25A12, APRT, DNAJA2, DDX20, GCN1, ANXA2, TRIP13, FAU, MRPS34, CCT3, KRT8, DHX15, PRPF3, SMARCC2, HK1, RPS23, MANSC1, MTREX, BZW1, AFG2B, MRPS2, MRTO4, LAMC1, PES1, DDX51, FN1, EVPL, CIAO2B, PSMD3, PSMC4, CAV1, STT3A, RPN2, RAB3C, ARFGEF1, SNRPD2, OCIAD2, HADHA, RPS4Y2, KIFC1, PRMT5, STK39, ARHGEF28, PDLIM7, UTP15, SFXN1, RPL30, RFC1, RPS14, LUC7L3, SPOUT1, HK2, RPL36AL, STT3B, NPM3, TLR4, UBA1, NUP93, SRP68, ARF6, TPM3, DCTN2, RPS13, EIF3I, RBM39, SERPINH1, RFC5, H2AC21, NCKAP1, DPYSL3, GTPBP1, MYL6B, EHD2, RBMS1, SF3B5, HNRNPH1, TUBB6, RPL31, MARS1, ACTN1, PC, YWHAE, CPSF2, THRAP3, RRBP1, CRTAP, ALB, TPM2, RDH11, JMJD1C, ACTA1, KRT15, DDX17, DYNLL1, ATP5ME, PPP2CA, TOM1, CHERP, SMARCA5, PDHB, AAAS, COXFA4L3, POLR2E, ARF4, MTSS1, MYBPC2, ACADVL, FHAD1, LIMA1, MCM5, RCC2, PCBP1, SMC2, RABL6, FERMT2, CPNE9, DYNLT1, PSMC5, CLIC4, DYNC1I2, NCBP2, H2AC18, TOMM7, BTF3, IDH2, ASPH, RPL37, TUBA4A, XRN1, HDAC2, MED23, HNRNPU, SCAF4, RPS10-NUDT3, H2AZ1, TLL2, PDCD11, OSBPL3, HLA-C, TUBB1, NTPCR, ISG15, HSPA6, VDAC3, GEMIN2, SRSF1, ARPC2, ZNF648, SEPTIN2, UTP14C, MED30, TIPE1, MRPL46, NUFIP2, RRP1B, NDUFA10, APOL2, MRPS15, PRR14L, EIF3H, KIF21B, MYO6, DHX38, HSPA9, AATF, MGST1, CNOT1, ZC2HC1A, DAPK1, LARP1B, RNPS1, STAU1, SKP1, NUMA1, RPS26, DLD, SLC25A3, ALDOA, MRPS28, NBAS, XPO1, CCDC170, ZNF207, SRRM2, MSH6, FEZF2, TUBB, VCL, SEPTIN9, HERC5, PPP2R1A, NUDCD1, TBL3, RPS25, ARHGEF2, TSPO, AKAP9, EIF3B, SAMHD1, GNL3, CAAP1, EXOSC5, WDR87, DDX56, KPNA1, BSG, MBOAT7, HNRNPL, SF3B3, MYL12A, KRT14, RPL23, CANX, FAM76B, VCP, ARPC1B, DDX39A, MCCC2, ERAL1, DHCR24, CPSF1, NUDT21, GTF3C1, IMP3, CETN2, ACTR2, RPL26L1, DHX57, NUP160, CAPZA2, HARS1, DDX3X, SDHA, ATAD3B, ACTBL2, SON, SACM1L, NOP2, RPL28, SFPQ, SNRPB2, GFAP, PUM3, GALK1, RAB2A, MAP7D1, MYO1H, HSD17B12, ATP4A, MRPL24, IQGAP3, RPS9, TECR, EGFL6, ZNF25, GIGYF2, RPL23A, RHEB, DCX, DIAPH2, CKAP4, TUBA8, MYO1C, FLNC, DDX54, PHF6, PHF5A, SF3B1, ANXA5, RBM42, H4C1, KIF2C, CFAP20, RAB11FIP5, RFC3, FAM184B, AKR1B15, PFKL, CTBP2, SYNGAP1, DDX21, CASKIN1, ENY2, IMP4, CCDC185, H2BC15, MYO9B, AFAP1, ZFP36L1, BCLAF1, RPL36, SERPINA3, KPNA2, CEBPZ, RPL17, APOBEC3B, HELZ2, AP2B1, BANF1, PRRC2C, DBN1, CYC1, EIF4A1, RB1, GOLGA2, UBR4, NIPSNAP1, MOV10, COMT, NEMF, CDK1, PLRG1, RAP1A, ALDH1B1, IARS1, PHB1, BMAL2, DNAH10, HSPA5, CDK11B, NUP107, AURKA, GNB2, KRT6A, SMARCA4, FOXK1, CHP1, RAP2B, UNC45A, CTNNB1, EIF4G1, EZR, VIM, MACF1, VDAC2, TRIM5, LRPPRC, LAS1L, DPM1, SNRPG, MAP7D2, EPB41L3, ICMT, RPL24, PRPF8, PPP6C, LAMC2, NDUFA9, SNRPA1, DRG1, CARD10, RPS5, CPSF6, CD2BP2, TFAM, RAB3B, HNRNPC, SRSF5, MMP14, CUL1, VBP1, NAP1L1, ECT2, DDX28, OXSR1, RPL37A, SND1, ABCF1, HNRNPA1, RPL39, AP3B1, NKRF, MTDH, TLK2, NSUN5, KIF4A, PLOD2, TOM1L2, RPLP0, UQCRQ, SUN2, PLIN2, EIF3A, RSL1D1, TMCO1, YWHAG, CSE1L, RPS15, EIF3F, RPS29, DDX41, FAM120A, RSRC2, DSTN, RPL3, NEFM, ANKRD24, FGF2, HEATR1, SNRPC, CLASP2, GTPBP4, HSPA4L, P4HA2, RRAD, FCRL3, DNTTIP2, SLTM, NEFH, TTC28, MYO18B, EIF3D, NIPSNAP2, LBR, CYFIP1, RAN, SRSF9, LMNB2, DDX18, MAGED2, ATP1A1, RAB27A, LPCAT1, SLC25A10, AHSA1, RPL29, SURF4, RPS20, SAMM50, FCF1, NEFL, KRT35, TMEM201, HNRNPM, ANO8, ACTRT1, DDB1, PRKAG2, DHCR7, SLC25A4, LRRC59, DNAJC9, MRPS23, ADAR, PRC1, CCDC187, SEC61A1, PLEKHA5, CDC5L, CAVIN1, LAMB1, CSNK2A1, PTBP1, DNAH8, PRPF19, SAP18, PTPN14, SPTBN1, MTCL2, NSUN2, CLK3, ICAM1, ANXA7, CTPS1, RPL5, SRSF10, FUS, RPL15, AFAP1L1, HSPA1B, PABPC4, YME1L1, HNRNPR, KPNA6, EEF1B2, RPS21, HP1BP3, ACTL6A, PHB2, AKAP13, WTAP, TUBB4A, MAGOHB, MRPS21, H2AX, SPTLC1, RAB18, STIP1, ATP2B4, PTK2, ATP5F1B, RBM25, HLA-B, LMNB1, POP1, MTCL1, P3H1, SRP72, TRA2B, HIGD1A, TSLIG3A, EMD, ACLY, FBL, HERPUD2, EEA1, RIMS2, MYH14, SEC16A, RNH1, ATAD3A, ACTN4, ELOB, TMOD3, KHDRBS1, MBNL1, ATP6V1H, MED1, UGDH, FTSJ3, H1-5, EIF3G, PAXBP1, MAP4, RPL34, P4HA1, TPR, DDX50, KRT16, PYGL, CKB, METTL1, VIRMA, CPAP, CTNNA1, SACK1H, TPM1, DNAJB6, MAP1S, CCT6A, MYO5B, RAB1A, NOL6, TRDN, PFKM, SRGAP3, CAMK2D, EPHA2, PPP1CC, CHTOP, NOLC1, LSG1, GRSF1, COPA, RUVBL2, ARCN1, CKAP5, EIF5B, FXR1, RPN1, PRKRA, MED20, EIF4H, EIF5A, HSP90AA1, SNRNP40, ZC3HAV1, ARPC5L, RPS8, IPO7, DYNC1H1, COPG1, MED7, PABPC1, CDK9, NAP1L4, PPIH, TLN2, DVL2, TUBB2B, MYL4, CDC42, KCTD10, CAPZA1, GALE, CCN1, PRSS3, ATAD3C, RCN2, SNW1, SMAD3, SMTN, ERLIN2, PTDSS1, TUFM, PRPH, TARDBP, DYNLL2, ARL1, LRRFIP2, NACA, GARS1, RARS1, KRT75, CPNE3, U2AF2, TMEM33, ATP2A2, SLC1A5, TNFAIP2, RPS11, EIF2S2, CDCP1, SQSTM1, RAI14, PCBP3, PYCR1, VLDLR, RPS6KA1, SPATS2L, CAPZB, ADAMTS13, RBM14, SMC4, TCOF1, RBMX, USP9X, ARHGEF15, PRPF38A, RIN1, SNIP1, OR2S2, UFL1, PML, XRCC5, ERGIC1, RTKN, CCAR1, CTTN, SCFD1, RPSA, TMED10, AFG3L2, DCTN1, CORO1C, MYO5A, PPIL4, LPA, NOP58, RPF2, ATP5MK, MYO1E, SLC2A1, HACD3, CALD1, ZNF600, LMAN1, OASL, EIF3E, YWHAZ, RPS15A, RPLP2, PSMD2, HBB, BYSL, RPS16, PSMD1, FBXO30, KIF23, GTF3C4, PARP1, TIMM50, MRPS9, G6PD, TRIOBP, IMPDH2, HSPA1L, RPS2, CCT7, UQCRH, FMNL2, GSN, HNRNPH2, ATP5PO, RIPK4, EGFR, DDOST, RPS4X, TSR1, DHX36, RPL18, RANBP2, HNRNPD, AP3S1, RBBP7, H3-7, SKIC3, RPL4, RPS4Y1, OSTC, XIRP2, FXR2, CTSB, TOP2B, PSMD8, RPL7, NNMT, NUP155, TBL2, SNRNP70, SLC25A11, IK, RPL27, IDH1, PTCD3, ANXA6, DNAJB1, SNRNP200, ZC3H18, PUF60, EEF1G, EPRS1, IQGAP1, SLC16A1, TCP1, JAK1, RPL7A, HERC3, DOCK7, SF3A1, RARS2, HSPB1, BUB3, APOB, H1-2, SRPK1, LENG8, HNRNPAB, SF3A2, TRAM1, POLR2C, BUD13, NCAPD2, GTF3C5, CLPX, MYH7, AP2M1, RPL10, TEX10, HLA-A, RAB10, IDH3B, FLII, MED6, TOP1, PLEC, HMX3, KRT10, ATXN10, LYAR, ASMTL, POLR2H, KRT12, SHISA8, SUPT16H, EBNA1BP2, SDF4, FLNA, FIP1L1, NUBP2, KPNB1, OAT, NFKB1, ABCF3, QARS1, EPB41L2, SRSF2, U2AF1, CEP135, MKI67, MED12L, MCU, RPS7, CHD2, EHD4, PRMT7, PCLO, VASP, RPL21, SCLT1, CDK6, TIMM44, GEMIN4, TGM2, CHD9, RO60, EIF4A3, ANKRD36B, DNM2, RPL6, RALY, SLC25A6, KRT2, APOBEC3C, RRP15, PRP4K, MTHFD1, KRT84, RBM17, ECPAS, HNRNPA2B1, SNRPB, EIF2B4, NUP85, RPS18, DYNC1LI1, RPL13A, PRPF4, RTCB, NUP205, ARHGEF40, EHD1, YBX1, SSRP1, TRAP1, MACO1, DYNC1LI2, OGN, SPMIP3, IL4I1, MT-CO2, ALPK2, IGF2BP3, TMPO, DKC1, PYGB, NIPBL, TFG, VPS35, SF3B2, PSPC1, DDX52, GLYR1, DYNC2H1, CCT5, WDR77, DDX3Y, SERBP1, STAU2, SRSF11, PDLIM5, MTCH2, LRRFIP1, KRT4, SLC16A3, PTRH1, VRK2, WBP11, BAG2, ACADM, COPG2, ATP5PB, GRWD1, CHD8, LGALS1, CLTA, XRCC6, LONP1, MAP4K4, NPM1, COPB1, DHX30, RPS27, HSD17B10
Column: can-22-2224_table_s3_s5-s7_s10-s18_s21_suppst3_st5-st7_st10-st18_st21.xlsx-Table_S14-Unnamed_3
Caption: Table S3, S5-S7, S10-S18, S21  Click here for additional data file

Genes (39): LAD1, ATXN3, GSPT1, TUSC1, KRTAP4-3, TSLIG3C, TNRC18, GPRIN1, ANKLE1, SRA1, USP34, DCP1B, BPTF, TRAK1, TBP, CC2D1B, HEMGN, CCER1, SSMEM1, KCNN2, OR5H15, SUSD4, NRG2, MAFA, SF3B2, CAMKK2, SCAF4, PPFIBP2, FKBPL, FMNL1, R3HDM2, KLHL11, NEFH, GP6, MAP3K9, C2orf81, UBXN11, MT1H, DIAPH1
Column: can-22-2224_table_s9_suppst9.xlsx-RCC81_somatic_indel_annovar_hg1-Unnamed_7
Caption: INDEL was detected by whole-exome sequencing of 19 ccRCC samples  Click here for additional data file

Genes (49): DIAPH1, DNHD1, MSH3, ZIC2, CAMKK2, KALRN, LRRN3, MKKS, CIMIP2C, NEFH, ZNF527, FOXD2, MAGI1, ZFP36L2, PCDHB3, TRAK1, ANKRD36, EFCAB6, KCNQ2, ATXN7, NOP9, HOXD8, UBXN11, SETD2, SCAF1, KRTAP4-3, RSPH6A, MAP3K1, HEG1, CRYBG2, DRAP1, BRD7, MAFA, SIPA1L3, DCP1B, ADA2, TREML1, ATXN1, ZNF444, WWTR1, ARHGAP45, ANKLE1, HDDC2, NCOR2, KANK1, PKD2, RAVER2, LGR4, MAZ
Column: can-22-2224_table_s9_suppst9.xlsx-RCC84_somatic_indel_annovar_hg1-GeneName
Caption: INDEL was detected by whole-exome sequencing of 19 ccRCC samples  Click here for additional data file

Genes (41): FOXD2, TRAK1, GPRIN1, ZIC5, KRTAP5-11, LCE1F, HCRT, RSPH6A, DSC2, LFNG, COL18A1, SLC39A13, HEG1, MAGI1, KRTAP5-5, MERTK, MSH3, NR3C1, AUTS2, OR8J1, EP400, GMPR, DCP1B, BPIFC, SIPA1L3, ATXN1, KRTAP4-3, KMT2A, KIAA0040, VHL, LYPD8, ASPHD2, SP9, CAMKK2, MAP3K1, MAFA, NEFH, COL20A1, RLF, NIPA1, PLA2R1
Column: can-22-2224_table_s9_suppst9.xlsx-RCC86_somatic_indel_annovar_hg1-GeneName
Caption: INDEL was detected by whole-exome sequencing of 19 ccRCC samples  Click here for additional data file

Genes (54): HRCT1, GBX1, ZIC5, VEZF1, PCDHGB3, SPRED3, ZNF557, DCP1B, TRAK1, TMC2, KRTAP4-3, DHDH, NCOR2, GSPT1, UBXN11, P2RX2, VILL, MSH3, ATXN7, MAGI1, CIMIP2C, PRX, ATXN1, TERF1, PNN, MAP3K1, TBP, GMPR, MLC1, ZFHX4, HEG1, C2orf81, GIPR, SAFB, CNPY3, CCDC177, MCC, MICAL2, LCE1F, HOXA1, PKNOX2, C1orf54, ZFYVE19, MEOX2, RMDN2, MAFA, ZFHX3, NEFH, OR8J1, KLHL13, SFTPB, CENPT, TXNDC11, LPIN2
Column: can-22-2224_table_s9_suppst9.xlsx-RCC87_somatic_indel_annovar_hg1-GeneName
Caption: INDEL was detected by whole-exome sequencing of 19 ccRCC samples  Click here for additional data file

Genes (40): ZNF35, NEFH, AGBL2, HEG1, TRAK1, BNIP5, GPRIN1, FEZF2, LCE1F, TAC4, SPRED3, C2orf81, SOX1, ZIC5, MSH6, MAFA, MAP3K1, SHROOM4, LMTK1, ZNF527, PKNOX2, CIMIP2B, LAD1, SRA1, IQSEC2, TSLIG3C, GSPT1, EIF3L, CIMAP2, S100A14, UBXN11, PHOX2B, ALPK1, VHL, MAGI1, HCRT, RMDN2, KIAA0040, MEOX2, ANKLE1
Column: can-22-2224_table_s9_suppst9.xlsx-RCC94_somatic_indel_annovar_hg1-GeneName
Caption: INDEL was detected by whole-exome sequencing of 19 ccRCC samples  Click here for additional data file

Genes (40): ANKLE1, NEFH, TMEM191B, ATXN7, MAGI1, WWC1, SUSD4, EPHA10, KNL1, ZNF557, FIBP, HEG1, E2F3, TRAK1, LAPTM4B, TBP, VHL, KRTAP5-5, PCLO, MEOX2, DHRS4L2, CEP162, GSPT1, RBKS, OR5H15, KRTAP4-3, SRA1, ANKRD36, MAFA, TSLIG3C, SF3B2, CASP7, OR5T3, CFHR2, DDX18, SLC2A7, CTU2, TMEM184A, BMP6, YEATS2
Column: can-22-2224_table_s9_suppst9.xlsx-RCC96_somatic_indel_annovar_hg1-GeneName
Caption: INDEL was detected by whole-exome sequencing of 19 ccRCC samples  Click here for additional data file

Genes (50): OR7E24, TMEM143, SETD2, ZFHX3, KRTAP4-3, AUTS2, TMF1, DCP1B, MAP3K9, MAFA, SULT1C2, SRA1, CHST15, ASIC3, AFF3, TRAK1, KRT10, CCDC180, CTU2, KCNAB3, MN1, SNRNP70, SOX8, CNPY3, AHDC1, KIAA0040, GRWD1, ALPK1, SLC2A7, ANKLE1, ATN1, MCC, PCARE, KIF18A, NEFH, NOP9, ATXN1, NCOR2, HSPBP1, RP1L1, DPP6, THSD7A, ZIC2, GPRIN1, ADRA2B, IGSF3, CPEB2, TBP, RSPH6A, ASPN
Column: can-22-2224_table_s9_suppst9.xlsx-RCC99_somatic_indel_annovar_hg1-GeneName
Caption: INDEL was detected by whole-exome sequencing of 19 ccRCC samples  Click here for additional data file

Genes (47): NOP9, SRA1, OR7G3, APLP2, NLGN2, KRTAP5-8, KY, MICAL2, HOXA1, DZIP3, VILL, PPFIBP2, BMP6, NIPA1, TOP6BL, TACC3, KIF26B, EFCAB9, KRTAP5-5, MAPK1, AUTS2, GSPT1, KRTAP4-3, BPTF, ANKLE1, FMNL1, TSLIG3C, NEFH, SP9, ZIC5, NUMBL, EP400, RNF146, TRAK1, TERF1, OR4L1, TUSC1, SUPT20HL1, DHDH, ZNF99, TAC4, TBP, MSH3, C2orf81, UBR3, SOCS7, GPRIN2
Column: can-22-2224_table_s9_suppst9.xlsx-RCC100_somatic_indel_annovar_hg-GeneName
Caption: INDEL was detected by whole-exome sequencing of 19 ccRCC samples  Click here for additional data file

Genes (34): DCP1B, EXOC3L4, LAD1, MAFA, VHL, ASIC3, TBP, UBXN11, ANKLE1, ATXN3, ATXN1, TMC4, DSG1, SPECC1, USHBP1, FOXE1, MAP3K1, CC2D1B, RSPH6A, KRTAP4-3, CREBBP, ALPP, RIMBP3, BMP6, MN1, SLX4, DDHD1, USP1, MZT1, VGLL3, NOP9, TRAK1, MEX3D, HMGCS2
Column: can-22-2224_table_s9_suppst9.xlsx-RCC101_somatic_indel_annovar_hg-GeneName
Caption: INDEL was detected by whole-exome sequencing of 19 ccRCC samples  Click here for additional data file

Genes (53): ZNF263, EP400, VHL, CDAN1, HNRNPUL2, ANKLE1, PIEZO1, MSH3, TOR2A, BCR, C2orf81, ZNF575, TMC2, ATXN1, OR2T2, KRTAP4-3, POLR1B, MAGI1, NOP9, LCE1F, KRT10, SP9, ANKRD18B, ARID1B, SOX11, VILL, KRTAP5-8, UBXN11, MAFA, MEOX2, CCDC177, SRA1, DCP1B, AR, DHDH, ZFTA, CRYBG2, BPTF, GMPR, NEFH, TBP, RPL14, PRAG1, NCOR2, LASP1, ASCL1, HDGFL2, ATN1, HOXB1, SUSD4, GSPT1, TRAK1, WDR90
Column: can-22-2224_table_s9_suppst9.xlsx-RCC103_somatic_indel_annovar_hg-GeneName
Caption: INDEL was detected by whole-exome sequencing of 19 ccRCC samples  Click here for additional data file

Genes (51): MCC, SACK1G, DMKN, CIMIP2C, MAP3K9, PKNOX2, OR2V2, ZIC5, TNRC18, XKR5, MAZ, PHLDA1, CMTM2, SF3B2, MS4A2, PCK1, TRAK1, ANKLE1, RERE, PBRM1, BAIAP2L2, TSLIG3C, SRA1, KRTAP4-3, C17orf107, CCDC180, NEFH, TUSC1, SUPT20HL1, ARPC5L, FOXG1, MFAP3, POU3F3, SAMD3, CHRNA3, SHC1, VHL, MSH3, CRYBG2, DCP1B, MAB21L3, DHRS4L2, ADGRA3, ATXN1, VEZF1, MAGI1, MROH6, C12orf56, MAFA, MAP3K1, NOP9
Column: can-22-2224_table_s9_suppst9.xlsx-RCC104_somatic_indel_annovar_hg-GeneName
Caption: INDEL was detected by whole-exome sequencing of 19 ccRCC samples  Click here for additional data file

Genes (45): SIPA1L3, C12orf56, KRTAP4-3, INAVA, FAM171B, MUC5B, NEFH, NIPA1, ANKRD36, SLFN13, DMKN, EP400, TMEM191B, RFX7, BCL6B, MCC, CRISP2, FOXD2, ATN1, RNASEH2C, C2orf81, KRTAP4-7, KIAA0040, NUMBL, NCOR2, TRAK1, APLP2, PKNOX2, MX1, TBP, PALM2AKAP2, POLE, CTU2, SLC2A7, PCSK9, POU6F2, PRAG1, ANKLE1, EEFSEC, SF3B2, LAMB2, ALPP, KRTAP5-5, ALMS1, ALPK1
Column: can-22-2224_table_s9_suppst9.xlsx-RCC106_somatic_indel_annovar_hg-GeneName
Caption: INDEL was detected by whole-exome sequencing of 19 ccRCC samples  Click here for additional data file

Genes (57): SIPA1L3, ANKLE1, PPM1E, CUL3, C2orf81, KRTAP4-3, TRAK1, ATN1, ZNF341, POU6F2, ATXN1, MSH3, OR8J1, ZBTB33, PCDHGB1, NOP9, PRX, HTR6, TENT5A, MAP3K9, CC2D1B, CCDC66, NDUFS2, PPP1R15B, UBXN11, TNS1, MAFA, AUTS2, PPFIBP2, KCNMA1, FOXF2, ZZEF1, ARID3A, ZNF461, DCP1B, VILL, CAMKK2, NCOR2, ANO2, CHRNA3, P2RX2, BMP6, GPRIN2, CADM1, RRP12, VHL, ATXN7, DHRS4L2, MAGI1, HEG1, KCNN2, MICAL2, NIPA1, CD28, SCAF4, NEFH, CCDC54
Column: can-22-2224_table_s9_suppst9.xlsx-RCC112_somatic_indel_annovar_hg-GeneName
Caption: INDEL was detected by whole-exome sequencing of 19 ccRCC samples  Click here for additional data file

Genes (60): PKNOX2, BMP6, TAP1, KIAA0040, ST6GALNAC1, C2orf81, KCNN2, HEG1, MRPL18, ANKRD36, TBP, UBXN10, CAMKK2, HDGFL1, CRELD2, POU3F1, TRAK1, ZIC5, BCL6B, IQSEC2, HOXA1, KRTAP5-5, FTCD, MAP3K9, PPID, ZFYVE19, ANKS1A, KRTAP5-8, COL6A3, SSTR1, AQP2, CCDC66, GSPT1, RETSAT, MN1, RBIS, ANKLE1, ZC2HC1C, KCTD1, ATXN1, SRA1, ZNF721, ZIC2, PSRC1, PPM1E, NALF2, MAP3K1, YEATS2, NOP9, ACIN1, TOR1AIP1, MAFA, TMEM245, KRTAP4-7, NCR1, POLG, KDM6B, ATXN7, MSH3, BRICD5
Column: can-22-2224_table_s9_suppst9.xlsx-RCC113_somatic_indel_annovar_hg-GeneName
Caption: INDEL was detected by whole-exome sequencing of 19 ccRCC samples  Click here for additional data file

Genes (55): TENT5A, KRTAP4-3, C2orf81, RRP12, ANKLE1, CRYBG2, PPP6R3, GAL3ST4, TBP, ANKRD65, ARID1A, SMPD1, FOXC1, ZNF705A, LCE1F, PARP15, ZIC3, SUPT20HL1, ASPH, OR52E6, NEFH, NOP9, TRAK1, PBRM1, OR4D6, FBXO46, FOXF2, CDCP2, MAGI1, CHRNA3, VILL, EFNA3, C17orf107, MSH3, SPRED3, MAML3, VHL, AGPAT2, COL18A1, PCSK9, POLR1G, HEG1, SERINC4, DLX6, ALPK1, DIAPH1, CADM1, AUTS2, RSPH6A, CRYGA, KRTAP5-5, KRTAP10-2, ZNF185, DCP1B, FOXE1
Column: can-22-2224_table_s9_suppst9.xlsx-RCC114_somatic_indel_annovar_hg-GeneName
Caption: INDEL was detected by whole-exome sequencing of 19 ccRCC samples  Click here for additional data file

Genes (51): NMRAL1, TBP, MSLN, MAGI1, KRT10, BPTF, MAFA, TRAK1, RSPH6A, KCNN2, HLA-G, CNDP1, PRKD1, ANKLE1, MEOX2, CAMKK2, SF3B2, MED15, MSH3, PPP2R2B, ALPK1, MAP3K9, FOXE1, KRTAP5-8, OR8J1, SHROOM4, ATXN7, NEFH, GRWD1, AUTS2, NOP9, SSTR1, XAB2, ERAP1, MAF, POLG, TRMT2A, ZFHX3, FOXG1, ZNF461, DEAF1, KRTAP4-3, STAT4, RERE, IL17F, CADM1, RP1L1, CYP8B1, CHRNA3, PBRM1, EGF
Column: can-22-2224_table_s9_suppst9.xlsx-RCC115_somatic_indel_annovar_hg-GeneName
Caption: INDEL was detected by whole-exome sequencing of 19 ccRCC samples  Click here for additional data file

Genes (50): SUPT20HL1, VEZF1, FMNL1, ZFHX3, HSPBP1, WIPF1, C2orf81, CCDC54, BPTF, REC8, PI4K2B, EIF5, KRTAP9-1, KCNN2, KLHL38, TRAK1, NIPA1, ATXN1, GSE1, MAML3, MAP3K1, DNHD1, KCNG4, RRP12, DLX6, TSLIG3C, KRTAP4-3, GPRIN1, DSC2, MAP3K9, LAD1, AHDC1, MAGI1, TBP, IQSEC1, HOXD8, MCC, TPRN, ANKLE1, KIF1A, RSPH6A, DHRS4L2, HTR3E, MAFA, MEOX2, PRAMEF4, TSSK4, NEFH, HEG1, FAM81A
Column: can-22-2224_table_s9_suppst9.xlsx-RCC116_somatic_indel_annovar_hg-GeneName
Caption: INDEL was detected by whole-exome sequencing of 19 ccRCC samples  Click here for additional data file

Genes (48): SERINC2, MAFA, MEOX2, ATXN1, KRTAP5-5, APOC2, SLC2A7, ANKLE1, PPFIBP2, C2orf81, CAMKK2, CCDC180, KCNG4, GPRIN1, DHRS4L2, CHAD, SAMD4A, POU6F2, ANKRD36, GGN, NEFH, CCER1, SIPA1L3, VHL, ZNF461, SAV1, TENT5A, C17orf107, MAP3K9, MAP3K1, LAD1, AUTS2, TRAK1, YEATS2, RAET1G, FOXE1, FMOD, CADM1, TSLIG3C, HRCT1, SPAG8, HDGFL1, DCP1B, PODXL, DDX54, DHDH, NARS1, EIF3J
Column: can-22-2224_table_s9_suppst9.xlsx-RCC119_somatic_indel_annovar_hg-GeneName
Caption: INDEL was detected by whole-exome sequencing of 19 ccRCC samples  Click here for additional data file

Genes (51): SLC38A3, PCSK9, NCOA6, TRAK1, SDR9C7, DNAH14, KCNG4, MAGI1, DCP1B, POU4F2, OPA1, TBP, MEOX2, MAP3K1, KRTAP4-3, DHRS4L2, TAS2R8, URI1, C2orf81, SUSD4, FOXE1, MSH6, STAB1, MAFA, YEATS2, TWIST1, SMPD1, NOP16, NALF1, ATXN1, SP9, TRIM33, ANKLE1, UBXN11, CCDC180, PHLDA1, KRTAP5-5, LAD1, BPTF, CIMIP2B, GSPT1, LFNG, RSPH6A, ASIC3, CHRNA3, C17orf107, GPRIN1, CCER1, BAIAP2L2, MOV10L1, TAC4
Column: can-22-2224_table_s9_suppst9.xlsx-RCC120_somatic_indel_annovar_hg-GeneName
Caption: INDEL was detected by whole-exome sequencing of 19 ccRCC samples  Click here for additional data file

Paper: PMC9978887 (part 4 of 4)
